Gene lists read by software from the paper's tables and supplementary files (Rummagene). Names were converted to human gene symbols, whatever the organism studied; row order is not kept.

Genes (14): ACADL, ACADM, ACADS, ACSL1, CPS1, ELOVL2, ETFDH, FADS1, PLEKHH1, SCD, SLC16A9, SLC22A4, SPTLC3, SYNE2
Column: 13326_2013_187_MOESM1_ESM.xls-comparison-Gene_name
Caption: We aggregated the following items: **1**  Additional file 1: Research Object results. KEGG and Concept Profile Analysis comparison results. (XLS 10 KB)

Paper: PMC4177597
